Paper: PMC11472316
Gene lists read by software from the paper's tables and supplementary files (Rummagene). Names were converted to human gene symbols, whatever the organism studied; row order is not kept.

Column: jp4c05449_si_001.pdf-0-C1; jp4c05449_si_001.pdf-1-C1; jp4c05449_si_001.pdf-2-C1
Genes (6): C2 C3 F2 F3 F5 FUT1
